Gene lists read by software from the paper's tables and supplementary files (Rummagene). Names were converted to human gene symbols, whatever the organism studied; row order is not kept.

Genes (84): SERPING1 PROKR2 ETV7 SOCS3 MITD1 WDFY2 LIPG PSTPIP2 SNX10 DHX58 TNIP3 RSAD2 GADD45A IFNB1 TNFRSF8 ATP6V1G3 TM4SF19 CCL1 LIPA IL22RA2 MX1 XDH LIPI ZP1 LAG3 C1S STAT1 PARP9 RNF19B CMPK2 GZMA THEMIS2 IL17REL IL4I1 NAMPT ZNFX1 OLFML1 SARAF RNF213 TMEM52 BCL2A1 TMEM123 IL10 ART1 TLR3 FGA SLBP MINDY3 FABP4 ZC3HAV1 LY6E TRANK1 DDX60 IFIH1 ANKRD9 PHF11 ATP6V0D2 TRAFD1 TRIM25 CMTR1 ATP8A1 CCL19 IFI27L2 BCL2L14 RGS1 MOV10 EIF2AK2 SAMHD1 CCL5 IL6 ATP6V1C2 GZMK HELZ2 BATF3 IL18 GCH1 VCAN C10orf71 ALB NMI CRLF2 EPSTI1 SOCS1 GRIN3B
Column: pone.0178923.s006.xlsx-Sheet1-Unnamed_1
Caption: **S4**  Line 63 differentially expressed genes in response to MDV challenge in contrast to the control counterparts.(XLSX)  Click here for additional data file

Genes (74): ARRDC2 JPH2 LCAT DGLUCY GDPD2 FSHR ADAMTS2 SPP2 TTC8 SERPINB10 S100A11 FGA NME1 STS MPP7 FGB AHSG ELN OLFML2B SVIL LYVE1 CHGB GM2A FGFR3 COL14A1 GEM RHAG CXCL12 MCOLN3 LXN C1orf198 EMILIN2 CMA1 KIF5C DPP7 MAOA LAMA1 CSGALNACT1 RHD PPT1 NRXN1 H1-0 ALB IL17REL LAP3 RGS5 LGALS1 CD79B MYLK3 APOB PROM1 COL8A1 GALNT17 MASP1 TMPRSS2 KIF9 FZD6 PRCP CD180 ATP6V0D2 PAMR1 SPTB NRN1 ZNF302 NPL HEBP1 HBB MMP9 FGG MMP17 TSPO2 NCAM1 HSP90B1 TCIM
Column: pone.0178923.s010.xlsx-Sheet1-Unnamed_1
Caption: S7 and **S8**  Differentially expressed genes identified between MDV-challenged groups of line 63 and 72 birds.(XLSX)  Click here for additional data file

Genes (7): F13A1 ATP6V0D2 FABP3 RGS5 LECT2 ELN PPT1
Column: pone.0178923.s003.DOCX-0-Gene
Caption: **S1 Table**  A list of differentially expressed genes validated by ddPCR.(DOCX)  Click here for additional data file

Genes (74): P2RX7 LAMA1 POLG2 NEFH TIMD4 FABP3 ITGB3 ASS1 LYG2 TGM3 RXFP1 FZD6 SYNDIG1 SEMA3E CSF3R PIGR PTPRU SLC7A5 HPX FABP4 OMD COL14A1 SMOC2 CADM3 MGST1 COL8A1 ZNF302 CEMIP SPINK2 FN1 LXN ELN NRXN1 NMU COL1A2 VCAN IL1R2 TUBB1 IL4I1 F13A1 COL4A6 CLGN LGALS1 SLC1A6 SERPINB10 NME1 RGS5 IL13RA2 PAMR1 LGALS4 ECM2 PROKR2 FGFR3 HSPA5 OSTN DDX4 ACOD1 JAM2 COL4A5 GJB6 NUDT1 FBN3 GDPD2 STS ADAMTS2 LECT2 GALNT17 LYVE1 S100A11 MST1 WFDC1 SCIN GSTA3 AIFM2
Column: pone.0178923.s009.xlsx-Sheet1-Unnamed_1
Caption: **S7**  Differentially expressed genes identified between the control groups of line 63 and 72 birds.(XLSX)  Click here for additional data file

Genes (113): HELZ2 EIF2AK2 TRIM25 BCL2A1 IL22RA2 B3GNT7 TMEM52 THEMIS2 IL4I1 LIPI ZNFX1 ASS1 OSTN SUCNR1 HDAC9 FABP3 SCNN1D LGALS1 SNX10 TNIP3 ATP6V0D2 PLA2R1 HVCN1 CLRN3 BCL2L14 SDC4 RASAL1 SERPING1 SOCS1 GSDMA FABP5 MZB1 STAT1 BATF3 GCH1 ALS2CL C10orf71 MX1 MOV10 OLFML1 XDH IFNB1 LY6E DDX60 CCL5 RNF19B SPIRE2 ART1 MMP7 CMTR1 LYG2 TSPO2 WDFY2 DCSTAMP HEBP1 TRANK1 IL18 SOCS3 MMP13 MPEG1 CCR2 RSAD2 MINDY3 ATP6V1G3 CMPK2 LIPG F13A1 PSTPIP2 DHX58 PROKR2 GRTP1 ACOD1 RNF152 EPSTI1 FN1 IFI27L2 ATP8A1 GSTA3 TM4SF19 IL6 NAMPT IL22 LAG3 HPX GZMA PTX3 LIPA LGALS3 ETV7 NMI IL17REL VCAN IFIH1 MST1 PLA2G5 RNF213 TIFA TGM2 LECT2 FERMT1 DRAM1 CTSB FGA CD79B NEURL1 SERPINB10 ATP6V1C2 CCL19 TMPRSS2 CSGALNACT1 ZC3HAV1 AMIGO2 SLBP
Column: pone.0178923.s007.xlsx-Sheet1-Unnamed_1
Caption: **S5**  Line 72 differentially expressed genes in response to MDV challenge in contrast to the control counterparts.(XLSX)  Click here for additional data file

Paper: PMC5462384
